Paper: PMC11632120
Source: Rummagene, which extracts columns of genes from supplementary tables. Genes are given as human symbols even where the study used another organism, and not in the table's order.

Column: CAM4-13-e70459.nxml-TABLE_2-Unnamed_0
Genes (6): CTLA4, FOXP3, HAVCR2, LAG3, TIGIT, VSIR
